Paper: PMC5801807
Gene lists read by software from the paper's tables and supplementary files (Rummagene). Names were converted to human gene symbols, whatever the organism studied; row order is not kept.

Column: 13059_2018_1387_MOESM5_ESM.xlsx-Bystro_multi-line-refGene-refSeq_name2
Caption: synthetic dataset [9]. Overall, excellent concordance between all methods was noted (Additional files 4, **5**)  :Bystro vs VEP annotation comparison details. (XLSX 684 kb)
Genes (77): ABCC9, AKAP9, ALG1, ALG9, AP3B1, ARHGEF10, ATM, B3GLCT, BRAF, BRCA1, BSCL2, CACNA2D2, CAPN3, CASR, CDKN2A, CELSR2, CFTR, CLCN1, COL6A3, CREBBP, CYB561D2, DYSF, EGFR, FA2H, FBN1, FBXW7, FIG4, FLCN, GATAD2B, GFAP, GJB1, HIF1A, HSD17B4, HSPB1, KCNH5, KCTD1, KLLN, KRT5, LEFTY2, LMNA, LTBP4, MPDZ, MPZ, MTRFR, NBPF10, NBPF20, NDUFB3, NF2, NOTCH3, NPHP4, NR2E3, NRXN1, PAH, PMS2, POLG, POLR3C, POMGNT1, RPE65, RSPH1, RYR1, SCN1A, SCN2A, SCN4A, SGCA, SH3TC2, SLC22A5, SLMAP, SPG7, SYNE1, TCTN1, TP53, TPM2, TSC1, TSC2, TTN, VHL, ZNF804A
